Gene lists read by software from the paper's tables and supplementary files (Rummagene). Names were converted to human gene symbols, whatever the organism studied; row order is not kept.

Genes (10): ROCK1 KDM1A HDAC3 HDAC1 MACROD1 HDAC2 NCOA3 SIRT2 CTBP1 GPER1
Column: elife02057.nxml--Gene
Caption: Gene-specific qPCR primersDOI: http://dx.doi.org/10.7554/eLife.02057.032CTBP1DBC1G9aGLPGPR30HDAC1HDAC2HDAC3LCoRLRP16LSD1ROCK1SIRT2SRC1SRC2SRC3

Paper: PMC4017646
